Paper: PMC1182359
Source: Rummagene, which extracts columns of genes from supplementary tables. Genes are given as human symbols even where the study used another organism, and not in the table's order.

Column: 1472-6890-5-6.nxml--Gene_Name
Caption: 50 survival-associated genes in ODG and OAC tumors has not been previously studied except Olig**1**  Normalized expression of the survival-associated genes in GBM and oligodendrogliomasARCARHNASCL1BCANCACNG4CCND2CHRFAM7ACNGB1CNR1CRB1CRMP5CROC4CSPG5DBCCR1LDCXDPP6ETV1FABP7FLJ10748GLCCI1GRIA2KCNJ10KIAA0523KIAA0773LRRTM2MGC45428NCALDNSE1NUDT10OLIG1OLIG2PCDH17PCDHGC3PHLDA1PTPN13PTPROPTPRZ1PURGSALL1SCNSCNQ2SGEFSHC3SLC29A4SLITRK2THBS4TRIM9ZCCHC6ZDHHC22Id4
Genes (42): ARC ARHGEF26 ASCL1 BCAN BRINP3 CACNG4 CCND2 CHRFAM7A CNGB1 CNR1 CRB1 CSPG5 DCX DPP6 DPYSL5 ETV1 FABP7 GLCCI1 GRIA2 KCNJ10 LRRTM2 NCALD NUDT10 OLIG1 OLIG2 PCDH17 PCDHGC3 PHLDA1 PTPN13 PTPRO PTPRZ1 PURG RND2 SALL1 SHC3 SLC29A4 SLITRK2 SRI THBS4 TRIM9 TUT7 ZDHHC22
